Paper: PMC7131892 (part 13 of 222)
Gene lists read by software from the paper's tables and supplementary files (Rummagene). Names were converted to human gene symbols, whatever the organism studied; row order is not kept.

Column: NIHMS1554664-supplement-Sup_DataSet_5.xlsx-GO_ASD-Unnamed_230
Caption: top of the list by performing an incremental enrichment analysis (Methods, see Supplementary Data 4–**5**)  Supplementary Data 5 Gene ontologies of brain disorder risk genes based on cMAGMA
Genes (18): ALDOB, DMWD, DUSP29, GJD3, ITGAV, JMY, KIF15, PLK5, PPP1R1B, RAB11FIP1, RPS27, SGO1, SMAD4, SOCS4, SOX9, STRBP, TAF4B, TMEM177

Column: NIHMS1554664-supplement-Sup_DataSet_5.xlsx-GO_ASD-Unnamed_231
Caption: top of the list by performing an incremental enrichment analysis (Methods, see Supplementary Data 4–**5**)  Supplementary Data 5 Gene ontologies of brain disorder risk genes based on cMAGMA
Genes (18): BAG4, DNAJB1, EIF4EBP1, HSPD1, KCNE1, KIF6, KIRREL1, MAU2, MED1, NPM1, PTPRT, RPL35, SOHLH1, TP53, TPGS1, TRIM36, USP7, USP8

Column: NIHMS1554664-supplement-Sup_DataSet_5.xlsx-GO_ASD-Unnamed_232
Caption: top of the list by performing an incremental enrichment analysis (Methods, see Supplementary Data 4–**5**)  Supplementary Data 5 Gene ontologies of brain disorder risk genes based on cMAGMA
Genes (18): CAV3, CDC16, CEP57, DCUN1D3, DMRTC2, GHRL, MAPK4, MCRS1, PLEKHH2, PRKAA1, PTPN1, RPS6, SCN5A, SCRIB, SPMIP6, TAMM41, TMOD3, VASP

Column: NIHMS1554664-supplement-Sup_DataSet_5.xlsx-GO_ASD-Unnamed_233
Caption: top of the list by performing an incremental enrichment analysis (Methods, see Supplementary Data 4–**5**)  Supplementary Data 5 Gene ontologies of brain disorder risk genes based on cMAGMA
Genes (18): CLDN5, GET1, GPR15LG, JAM3, KIF27, LRRC19, NRG1, PAX1, PPTC7, RANBP2, RPLP1, SEMA7A, SERPINF1, SLC25A38, SMAD4, SNX9, SOD1, SUPT3H

Column: NIHMS1554664-supplement-Sup_DataSet_5.xlsx-GO_ASD-Unnamed_234
Caption: top of the list by performing an incremental enrichment analysis (Methods, see Supplementary Data 4–**5**)  Supplementary Data 5 Gene ontologies of brain disorder risk genes based on cMAGMA
Genes (18): BMP2, BRAF, CHMP2A, DDC, DNASE2B, DNMT3L, DUSP8, ERBB2, FGF2, MARF1, MYH6, PCDH9, RGPD4, RPS17, SKA1, SLC25A26, STRBP, TRRAP

Column: NIHMS1554664-supplement-Sup_DataSet_5.xlsx-GO_ASD-Unnamed_235
Caption: top of the list by performing an incremental enrichment analysis (Methods, see Supplementary Data 4–**5**)  Supplementary Data 5 Gene ontologies of brain disorder risk genes based on cMAGMA
Genes (18): AZIN2, CABP1, CABS1, EML5, KANK2, LATS1, OVOL2, PLK1, PNPT1, PRKD1, PSMD12, RHOC, RPL35A, SAE1, SOCS3, STYX, SYT11, USO1

Column: NIHMS1554664-supplement-Sup_DataSet_5.xlsx-GO_ASD-Unnamed_236
Caption: top of the list by performing an incremental enrichment analysis (Methods, see Supplementary Data 4–**5**)  Supplementary Data 5 Gene ontologies of brain disorder risk genes based on cMAGMA
Genes (18): ABRAXAS2, CHMP1A, CIB1, CLDN6, COPS8, DMRTA2, FMN2, ITGB7, KCNB1, LRPPRC, MAEL, MEI1, NUDT16, SNCA, SRPRA, SYT4, TCF15, ZNF655

Column: NIHMS1554664-supplement-Sup_DataSet_5.xlsx-GO_ASD-Unnamed_237
Caption: top of the list by performing an incremental enrichment analysis (Methods, see Supplementary Data 4–**5**)  Supplementary Data 5 Gene ontologies of brain disorder risk genes based on cMAGMA
Genes (17): ADCY10, CEP295, DIAPH3, EIF2S2, EPHB2, FLRT2, INPP5F, MBD5, MCL1, NDUFS6, PPP1R9A, PRIM1, RAB11FIP4, RPS24, SUN5, TRARG1, WHAMM

Column: NIHMS1554664-supplement-Sup_DataSet_5.xlsx-GO_ASD-Unnamed_238
Caption: top of the list by performing an incremental enrichment analysis (Methods, see Supplementary Data 4–**5**)  Supplementary Data 5 Gene ontologies of brain disorder risk genes based on cMAGMA
Genes (18): ARNT, BAG4, CEP57, CIB1, DDRGK1, DMTN, DNA2, FBLN5, GP1BA, HAUS8, KLHL26, MAGI2, OAZ3, PLPP4, PRMT1, PSMB10, SLC25A48, SORT1

Column: NIHMS1554664-supplement-Sup_DataSet_5.xlsx-GO_ASD-Unnamed_239
Caption: top of the list by performing an incremental enrichment analysis (Methods, see Supplementary Data 4–**5**)  Supplementary Data 5 Gene ontologies of brain disorder risk genes based on cMAGMA
Genes (18): AOX1, APOA2, DYRK1A, GABPB2, HDGFL3, HIGD2A, HORMAD1, INPP5B, KCNJ11, KMT2D, MFGE8, PRKN, RAB11B, SBDS, SLC38A2, TFDP1, TOP2A, UBA52

Column: NIHMS1554664-supplement-Sup_DataSet_5.xlsx-GO_ASD-Unnamed_240
Caption: top of the list by performing an incremental enrichment analysis (Methods, see Supplementary Data 4–**5**)  Supplementary Data 5 Gene ontologies of brain disorder risk genes based on cMAGMA
Genes (18): AMTN, ARF1, BRAF, CNOT7, CTNNB1, IL6ST, NDEL1, NDUFA13, NT5M, NUP210L, PSMB11, RAN, SIX1, SLC25A37, SMYD3, SSB, STC1, UNC45A

Column: NIHMS1554664-supplement-Sup_DataSet_5.xlsx-GO_ASD-Unnamed_241
Caption: top of the list by performing an incremental enrichment analysis (Methods, see Supplementary Data 4–**5**)  Supplementary Data 5 Gene ontologies of brain disorder risk genes based on cMAGMA
Genes (18): ABCG8, ABR, CREB3L4, DYNC2I1, FASTKD1, FBF1, GJC2, ING2, IQGAP1, KIF7, LRP4, NR2F2, SACM1L, SLC51B, STAR, USP17L2, VPS4A, WASF2

Column: NIHMS1554664-supplement-Sup_DataSet_5.xlsx-GO_ASD-Unnamed_242
Caption: top of the list by performing an incremental enrichment analysis (Methods, see Supplementary Data 4–**5**)  Supplementary Data 5 Gene ontologies of brain disorder risk genes based on cMAGMA
Genes (18): CALM3, CDH13, F11R, GIGYF2, GJB5, HNRNPD, INKA1, KLF2, MEIS1, MRPS28, MYH10, NPHP1, P2RX4, PDILT, PLK1, PPP1CB, RPS23, USP17L15

Column: NIHMS1554664-supplement-Sup_DataSet_5.xlsx-GO_ASD-Unnamed_243
Caption: top of the list by performing an incremental enrichment analysis (Methods, see Supplementary Data 4–**5**)  Supplementary Data 5 Gene ontologies of brain disorder risk genes based on cMAGMA
Genes (18): CCNA1, CHP1, DMTN, E2F4, ELSPBP1, EPHA7, KALRN, KAZN, LIF, MYO1A, NDUFB9, PDE5A, PPM1N, RPS2, RTN4RL1, SPAG16, UBA3, USP17L13

Column: NIHMS1554664-supplement-Sup_DataSet_5.xlsx-GO_ASD-Unnamed_244
Caption: top of the list by performing an incremental enrichment analysis (Methods, see Supplementary Data 4–**5**)  Supplementary Data 5 Gene ontologies of brain disorder risk genes based on cMAGMA
Genes (18): AGTR1, ARHGAP35, CNOT6L, CRYAA, FSHR, GJB4, IRS2, MAP1A, MDP1, RDH5, RHBDD1, RTP5, SH3GL1, SIGMAR1, SMO, SPART, TRIM71, USP17L19

Column: NIHMS1554664-supplement-Sup_DataSet_5.xlsx-GO_ASD-Unnamed_245
Caption: top of the list by performing an incremental enrichment analysis (Methods, see Supplementary Data 4–**5**)  Supplementary Data 5 Gene ontologies of brain disorder risk genes based on cMAGMA
Genes (18): AIDA, AMDHD1, CCT7, HCRT, HOXD1, LRRCC1, MAPRE2, PAQR8, PDLIM7, PHB2, PIK3R1, PPP3R1, RILPL1, SCYL1, SPTBN4, SURF1, TMF1, USP17L22

Column: NIHMS1554664-supplement-Sup_DataSet_5.xlsx-GO_ASD-Unnamed_246
Caption: top of the list by performing an incremental enrichment analysis (Methods, see Supplementary Data 4–**5**)  Supplementary Data 5 Gene ontologies of brain disorder risk genes based on cMAGMA
Genes (18): DHFR, GOLGA2, HOXD3, KCNK1, NF2, NLRP3, NUMB, OPALIN, PPP2R2A, PSMB6, PYGO1, RPL14, SLC25A25, SPATA16, TAOK1, TDG, TENM2, USP17L17

Column: NIHMS1554664-supplement-Sup_DataSet_5.xlsx-GO_ASD-Unnamed_247
Caption: top of the list by performing an incremental enrichment analysis (Methods, see Supplementary Data 4–**5**)  Supplementary Data 5 Gene ontologies of brain disorder risk genes based on cMAGMA
Genes (18): BCL2L1, CABS1, CCNB1, CDK3, COL13A1, EGFR, EPHA2, GLUL, HDC, HEXIM1, HOXD9, MTG1, MYO5B, NPHS1, PEA15, PPP1R3E, TOMM7, USP17L21

Column: NIHMS1554664-supplement-Sup_DataSet_5.xlsx-GO_ASD-Unnamed_248
Caption: top of the list by performing an incremental enrichment analysis (Methods, see Supplementary Data 4–**5**)  Supplementary Data 5 Gene ontologies of brain disorder risk genes based on cMAGMA
Genes (18): AFG2A, CDK7, DPP4, EFHD2, HOXD10, IMMP1L, MAPT, PDXP, PKDCC, POLE3, PRKDC, RGS8, RPS26, SHANK1, SKIC8, SPATA46, STIM1, USP17L20

Column: NIHMS1554664-supplement-Sup_DataSet_5.xlsx-GO_ASD-Unnamed_249
Caption: top of the list by performing an incremental enrichment analysis (Methods, see Supplementary Data 4–**5**)  Supplementary Data 5 Gene ontologies of brain disorder risk genes based on cMAGMA
Genes (17): ALDH1A2, ALOX15, ARL8B, BCL2, ERMN, KIFC2, LRRTM1, METTL14, MIGA2, NEIL1, NRAP, PGAM5, RPL37A, RPS3, RTN4RL2, SERBP1, USP17L18

Column: NIHMS1554664-supplement-Sup_DataSet_5.xlsx-GO_ASD-Unnamed_250
Caption: top of the list by performing an incremental enrichment analysis (Methods, see Supplementary Data 4–**5**)  Supplementary Data 5 Gene ontologies of brain disorder risk genes based on cMAGMA
Genes (16): CCDC88B, CCN1, CCNF, CD2AP, DAB2IP, E2F8, MRPL49, MYO1C, NOTCH1, NT5C1B-RDH14, NUDT7, PDE3A, PSRC1, ROPN1L, SPRY4, VSNL1

Column: NIHMS1554664-supplement-Sup_DataSet_5.xlsx-GO_ASD-Unnamed_251
Caption: top of the list by performing an incremental enrichment analysis (Methods, see Supplementary Data 4–**5**)  Supplementary Data 5 Gene ontologies of brain disorder risk genes based on cMAGMA
Genes (16): ADAMTS16, ATPSCKMT, CCDC63, CTNND1, CTSV, FOXA1, HOOK3, INHBB, LRRC66, NEDD8-MDP1, PDSS1, PRKAA2, PTPRF, RPL12, RPS2, SPIRE1

Column: NIHMS1554664-supplement-Sup_DataSet_5.xlsx-GO_ASD-Unnamed_252
Caption: top of the list by performing an incremental enrichment analysis (Methods, see Supplementary Data 4–**5**)  Supplementary Data 5 Gene ontologies of brain disorder risk genes based on cMAGMA
Genes (15): ADORA1, CABLES1, CCN3, CDC42BPB, DAD1, INCA1, IQCF1, KIF5C, NCOR1, NECTIN4, SPATA9, TENM4, TFDP1, TIMM8B, WNT4

Column: NIHMS1554664-supplement-Sup_DataSet_5.xlsx-GO_ASD-Unnamed_253
Caption: top of the list by performing an incremental enrichment analysis (Methods, see Supplementary Data 4–**5**)  Supplementary Data 5 Gene ontologies of brain disorder risk genes based on cMAGMA
Genes (15): CD3E, CGN, DRD2, IHO1, ITPR1, NEXN, PRKCSH, PTPN1, REEP4, RPL23A, RPS6, SOX5, STRA8, TOB1, TRAT1

Column: NIHMS1554664-supplement-Sup_DataSet_5.xlsx-GO_ASD-Unnamed_254
Caption: top of the list by performing an incremental enrichment analysis (Methods, see Supplementary Data 4–**5**)  Supplementary Data 5 Gene ontologies of brain disorder risk genes based on cMAGMA
Genes (15): ADAM15, AGFG1, ARPC5, CDCA8, GET3, GJE1, GPHA2, MTCL1, NDUFC2, NF1, NR6A1, NT5C3B, TLR2, TRIM28, ZC3H12A

Column: NIHMS1554664-supplement-Sup_DataSet_5.xlsx-GO_ASD-Unnamed_255
Caption: top of the list by performing an incremental enrichment analysis (Methods, see Supplementary Data 4–**5**)  Supplementary Data 5 Gene ontologies of brain disorder risk genes based on cMAGMA
Genes (15): APC, BMPR2, EIF2A, FNTA, GMFB, LATS1, LRPAP1, MPP7, NOTCH1, NUMA1, PFKL, SLC25A31, TCAF1, TOPAZ1, VANGL2

Column: NIHMS1554664-supplement-Sup_DataSet_5.xlsx-GO_ASD-Unnamed_256
Caption: top of the list by performing an incremental enrichment analysis (Methods, see Supplementary Data 4–**5**)  Supplementary Data 5 Gene ontologies of brain disorder risk genes based on cMAGMA
Genes (15): AKT1, ATF5, CCDC85C, CDK4, HERC4, ITGB1, KIF3A, NPY5R, RTP2, SFRP2, SLC25A4, TDRD12, TMOD4, TTLL7, ZGPAT

Column: NIHMS1554664-supplement-Sup_DataSet_5.xlsx-GO_ASD-Unnamed_257
Caption: top of the list by performing an incremental enrichment analysis (Methods, see Supplementary Data 4–**5**)  Supplementary Data 5 Gene ontologies of brain disorder risk genes based on cMAGMA
Genes (15): ANXA3, CALM1, CDC42EP3, CELF1, ESPL1, FZD4, GUF1, LAT, MGAT1, NDUFAF2, RGS14, RPL11, SRC, TENM2, TIRAP

Column: NIHMS1554664-supplement-Sup_DataSet_5.xlsx-GO_ASD-Unnamed_258
Caption: top of the list by performing an incremental enrichment analysis (Methods, see Supplementary Data 4–**5**)  Supplementary Data 5 Gene ontologies of brain disorder risk genes based on cMAGMA
Genes (15): ADRA2A, ARHGAP18, ATP5F1A, C1QTNF5, CATSPERD, CNBD2, F2RL1, GABARAPL1, MYO7B, RARA, RPL10A, S100A9, SERBP1, USP37, ZNF675

Column: NIHMS1554664-supplement-Sup_DataSet_5.xlsx-GO_ASD-Unnamed_259
Caption: top of the list by performing an incremental enrichment analysis (Methods, see Supplementary Data 4–**5**)  Supplementary Data 5 Gene ontologies of brain disorder risk genes based on cMAGMA
Genes (15): ABTB3, ADARB1, ASCL1, CLDN25, EGFR, FAM161A, GPR149, HTR2B, INPP5K, LMOD3, RPS8, SLC25A27, SPINK1, SYS1, VIPAS39

Column: NIHMS1554664-supplement-Sup_DataSet_5.xlsx-GO_ASD-Unnamed_260
Caption: top of the list by performing an incremental enrichment analysis (Methods, see Supplementary Data 4–**5**)  Supplementary Data 5 Gene ontologies of brain disorder risk genes based on cMAGMA
Genes (15): ACVRL1, ARNT, BOLL, CARTPT, FOSL1, GABARAP, INKA2, LMOD1, NASP, NPAS3, PDXP, RACK1, RPL7A, SDHAF4, USP44

Column: NIHMS1554664-supplement-Sup_DataSet_5.xlsx-GO_ASD-Unnamed_261
Caption: top of the list by performing an incremental enrichment analysis (Methods, see Supplementary Data 4–**5**)  Supplementary Data 5 Gene ontologies of brain disorder risk genes based on cMAGMA
Genes (15): ARPC2, ATP5MC3, CKAP2, CLDN23, COLQ, DDX4, EXT2, FABP5, GSC, NPFF, PKLR, SH3GLB2, SIX5, SPRED2, TTLL6

Column: NIHMS1554664-supplement-Sup_DataSet_5.xlsx-GO_ASD-Unnamed_262
Caption: top of the list by performing an incremental enrichment analysis (Methods, see Supplementary Data 4–**5**)  Supplementary Data 5 Gene ontologies of brain disorder risk genes based on cMAGMA
Genes (15): ADAM21, BORA, CATSPER3, CCNB1, CLASP2, KIF5B, LRRC4C, LRRTM3, LYN, MRPL39, NECTIN3, QTRT2, RPS27A, RPS29, SHH

Column: NIHMS1554664-supplement-Sup_DataSet_5.xlsx-GO_ASD-Unnamed_263
Caption: top of the list by performing an incremental enrichment analysis (Methods, see Supplementary Data 4–**5**)  Supplementary Data 5 Gene ontologies of brain disorder risk genes based on cMAGMA
Genes (14): ATP5PF, BCL2L11, CAPZA3, CDYL, CNOT12, FIS1, KIDINS220, NOS3, POLR2D, PRKCD, RACK1, RLBP1, SETDB2, TPPP

Column: NIHMS1554664-supplement-Sup_DataSet_5.xlsx-GO_ASD-Unnamed_264
Caption: top of the list by performing an incremental enrichment analysis (Methods, see Supplementary Data 4–**5**)  Supplementary Data 5 Gene ontologies of brain disorder risk genes based on cMAGMA
Genes (15): AKT1S1, BCL2L11, BMP6, BRIP1, CDK5, DIS3L2, FXYD1, MYCN, PEX26, PMM2, SLC25A28, TBCA, TENM4, TSSK6, UVSSA

Column: NIHMS1554664-supplement-Sup_DataSet_5.xlsx-GO_ASD-Unnamed_265
Caption: top of the list by performing an incremental enrichment analysis (Methods, see Supplementary Data 4–**5**)  Supplementary Data 5 Gene ontologies of brain disorder risk genes based on cMAGMA
Genes (14): CNOT9, DSC3, FERMT3, GEM, KATNB1, LRRC3C, MAP6, MERTK, NR4A2, OXA1L, POC1A, SMC2, TNP2, VAMP2

Column: NIHMS1554664-supplement-Sup_DataSet_5.xlsx-GO_ASD-Unnamed_266
Caption: top of the list by performing an incremental enrichment analysis (Methods, see Supplementary Data 4–**5**)  Supplementary Data 5 Gene ontologies of brain disorder risk genes based on cMAGMA
Genes (14): ARF6, ARFIP1, CABYR, CEBPG, IPO7, MCMDC2, MICU3, MYC, PDGFRA, PDPK1, PLCB3, PRNP, RPL32, UBA52

Column: NIHMS1554664-supplement-Sup_DataSet_5.xlsx-GO_ASD-Unnamed_267
Caption: top of the list by performing an incremental enrichment analysis (Methods, see Supplementary Data 4–**5**)  Supplementary Data 5 Gene ontologies of brain disorder risk genes based on cMAGMA
Genes (14): ALDH1L1, ALDOA, ASZ1, C14orf39, CABYR, DAG1, DCTN3, EIF4A3, HNF1A, MCU, NUP62, PACSIN3, RANBP3L, USP17L2

Column: NIHMS1554664-supplement-Sup_DataSet_5.xlsx-GO_ASD-Unnamed_268
Caption: top of the list by performing an incremental enrichment analysis (Methods, see Supplementary Data 4–**5**)  Supplementary Data 5 Gene ontologies of brain disorder risk genes based on cMAGMA
Genes (14): CEP43, CIMAP3, DPY19L4, F2RL1, JAM2, KIF13A, METTL14, MPP7, ODF1, PLD6, PRKCB, RPL41, RPTOR, TBX3

Column: NIHMS1554664-supplement-Sup_DataSet_5.xlsx-GO_ASD-Unnamed_269
Caption: top of the list by performing an incremental enrichment analysis (Methods, see Supplementary Data 4–**5**)  Supplementary Data 5 Gene ontologies of brain disorder risk genes based on cMAGMA
Genes (14): ACVR1B, CACNA1A, CHMP4C, GABPA, ITGB1, LRGUK, MYO1H, NDUFAF6, NUMA1, RPS28, RPS3A, RRAD, SEPTIN1, WEE2

Column: NIHMS1554664-supplement-Sup_DataSet_5.xlsx-GO_ASD-Unnamed_270
Caption: top of the list by performing an incremental enrichment analysis (Methods, see Supplementary Data 4–**5**)  Supplementary Data 5 Gene ontologies of brain disorder risk genes based on cMAGMA
Genes (14): ATP5MJ, CD226, CDK5, CERS1, CHRFAM7A, CKAP5, CYLC2, GET4, HEY2, MEIOC, NEK1, RPL37, RRAGA, SOD1

Column: NIHMS1554664-supplement-Sup_DataSet_5.xlsx-GO_ASD-Unnamed_271
Caption: top of the list by performing an incremental enrichment analysis (Methods, see Supplementary Data 4–**5**)  Supplementary Data 5 Gene ontologies of brain disorder risk genes based on cMAGMA
Genes (14): ACAA2, ANK3, BHMT, CHMP4A, CXCL13, DBNDD2, EMX1, JAKMIP2, NUSAP1, SPEM1, TDRD9, TMEM67, TRPM2, UQCRB

Column: NIHMS1554664-supplement-Sup_DataSet_5.xlsx-GO_ASD-Unnamed_272
Caption: top of the list by performing an incremental enrichment analysis (Methods, see Supplementary Data 4–**5**)  Supplementary Data 5 Gene ontologies of brain disorder risk genes based on cMAGMA
Genes (13): AZIN2, BRAF, CEBPA, CFL2, COX6A2, EGLN1, KIF23, MYO1D, PNRC1, PRRT2, PTCHD3, SHCBP1L, TWF1

Column: NIHMS1554664-supplement-Sup_DataSet_5.xlsx-GO_ASD-Unnamed_273
Caption: top of the list by performing an incremental enrichment analysis (Methods, see Supplementary Data 4–**5**)  Supplementary Data 5 Gene ontologies of brain disorder risk genes based on cMAGMA
Genes (13): ADAM8, CDK5R1, CHCHD10, EIF4E2, EXOG, KCNB1, KIT, KNL1, MIDN, PTPRF, SKA3, TDRKH, VIP

Column: NIHMS1554664-supplement-Sup_DataSet_5.xlsx-GO_ASD-Unnamed_274
Caption: top of the list by performing an incremental enrichment analysis (Methods, see Supplementary Data 4–**5**)  Supplementary Data 5 Gene ontologies of brain disorder risk genes based on cMAGMA
Genes (14): ADAM17, ADCY10, CACNB3, CPT2, HAUS2, IZUMO1, LYN, NLRP14, PCDH8, PPP1R42, RPL17, RPL7, TTC8, USF1

Column: NIHMS1554664-supplement-Sup_DataSet_5.xlsx-GO_ASD-Unnamed_275
Caption: top of the list by performing an incremental enrichment analysis (Methods, see Supplementary Data 4–**5**)  Supplementary Data 5 Gene ontologies of brain disorder risk genes based on cMAGMA
Genes (13): ACTR2, APOA2, CDC25C, DPYS, DST, KCNH1, MRPL17, NLRP7, PINX1, RCC2, RNASEH2B, TEX19, TSC1

Column: NIHMS1554664-supplement-Sup_DataSet_5.xlsx-GO_ASD-Unnamed_276
Caption: top of the list by performing an incremental enrichment analysis (Methods, see Supplementary Data 4–**5**)  Supplementary Data 5 Gene ontologies of brain disorder risk genes based on cMAGMA
Genes (12): BAG3, CCM2, CD300A, JAM3, KCNN3, KIF11, PAQR7, PINK1, SIM2, SPATA2, TATDN1, TPPP2

Column: NIHMS1554664-supplement-Sup_DataSet_5.xlsx-GO_ASD-Unnamed_277
Caption: top of the list by performing an incremental enrichment analysis (Methods, see Supplementary Data 4–**5**)  Supplementary Data 5 Gene ontologies of brain disorder risk genes based on cMAGMA
Genes (12): CCDC66, CDKN2A, CUZD1, DEDD, DMP1, HCN3, LMBRD1, NDUFS2, NMT1, SCUBE1, SYNPO2L, TMEM119

Column: NIHMS1554664-supplement-Sup_DataSet_5.xlsx-GO_ASD-Unnamed_278
Caption: top of the list by performing an incremental enrichment analysis (Methods, see Supplementary Data 4–**5**)  Supplementary Data 5 Gene ontologies of brain disorder risk genes based on cMAGMA
Genes (12): ACTA1, ADIPOR1, ARL3, ILK, IZUMO1R, M1AP, MAP6D1, MRPL10, PKIG, RPL7A, SRSF1, UTRN

Column: NIHMS1554664-supplement-Sup_DataSet_5.xlsx-GO_ASD-Unnamed_279
Caption: top of the list by performing an incremental enrichment analysis (Methods, see Supplementary Data 4–**5**)  Supplementary Data 5 Gene ontologies of brain disorder risk genes based on cMAGMA
Genes (12): ATP5MC1, CAST, CELF3, CEP55, FIGLA, HDGFL3, PGLYRP3, SCGB1A1, SETD2, SKIL, SNAP47, STXBP6

Column: NIHMS1554664-supplement-Sup_DataSet_5.xlsx-GO_ASD-Unnamed_280
Caption: top of the list by performing an incremental enrichment analysis (Methods, see Supplementary Data 4–**5**)  Supplementary Data 5 Gene ontologies of brain disorder risk genes based on cMAGMA
Genes (12): ACE, ASAP1, BMERB1, CNOT12, FES, FOXL2, IL10, IRS1, KIF20B, NAE1, PSEN2, THEM4

Column: NIHMS1554664-supplement-Sup_DataSet_5.xlsx-GO_ASD-Unnamed_281
Caption: top of the list by performing an incremental enrichment analysis (Methods, see Supplementary Data 4–**5**)  Supplementary Data 5 Gene ontologies of brain disorder risk genes based on cMAGMA
Genes (12): ABCG1, CAV3, CHCHD6, CNGA3, HS6ST1, PCSK9, PLK1, PTPRD, RPS3, RSPH1, SLIT3, ZNF365

Column: NIHMS1554664-supplement-Sup_DataSet_5.xlsx-GO_ASD-Unnamed_282
Caption: top of the list by performing an incremental enrichment analysis (Methods, see Supplementary Data 4–**5**)  Supplementary Data 5 Gene ontologies of brain disorder risk genes based on cMAGMA
Genes (12): ABI1, ATAD3B, ATM, HSF2BP, KCNAB1, OSBP2, PKNOX1, SCN1A, SKA2, SMAD3, THY1, USP8

Column: NIHMS1554664-supplement-Sup_DataSet_5.xlsx-GO_ASD-Unnamed_283
Caption: top of the list by performing an incremental enrichment analysis (Methods, see Supplementary Data 4–**5**)  Supplementary Data 5 Gene ontologies of brain disorder risk genes based on cMAGMA
Genes (12): ANKLE1, CDC42EP5, CFAP157, FGF5, ITGB2, LMX1B, NDN, P2RY12, PRKCA, SIDT2, SLC4A10, WT1

Column: NIHMS1554664-supplement-Sup_DataSet_5.xlsx-GO_ASD-Unnamed_284
Caption: top of the list by performing an incremental enrichment analysis (Methods, see Supplementary Data 4–**5**)  Supplementary Data 5 Gene ontologies of brain disorder risk genes based on cMAGMA
Genes (12): ACOX1, CD3G, CEP57L1, CXADR, DAPK3, FAU, FGF2, NDUFV3, P2RY1, RAB5A, ROBO2, TFAP2A

Column: NIHMS1554664-supplement-Sup_DataSet_5.xlsx-GO_ASD-Unnamed_285
Caption: top of the list by performing an incremental enrichment analysis (Methods, see Supplementary Data 4–**5**)  Supplementary Data 5 Gene ontologies of brain disorder risk genes based on cMAGMA
Genes (12): ADAMTS5, ALDOA, CHRNB2, CIB1, EPHA5, GCM1, KLHL10, MX2, RDH13, SEPTIN11, SERPINF2, SLN

Column: NIHMS1554664-supplement-Sup_DataSet_5.xlsx-GO_ASD-Unnamed_286
Caption: top of the list by performing an incremental enrichment analysis (Methods, see Supplementary Data 4–**5**)  Supplementary Data 5 Gene ontologies of brain disorder risk genes based on cMAGMA
Genes (12): CCNG2, CDK2AP2, COX6B2, DVL3, HSF1, KASH5, LARP1, PDE4B, SNCA, TAF8, TCAF2, TIRAP

Column: NIHMS1554664-supplement-Sup_DataSet_5.xlsx-GO_ASD-Unnamed_287
Caption: top of the list by performing an incremental enrichment analysis (Methods, see Supplementary Data 4–**5**)  Supplementary Data 5 Gene ontologies of brain disorder risk genes based on cMAGMA
Genes (12): CCT8, CENPE, DCP1B, FAM110C, GLRA3, IKZF3, MLST8, MYBL1, RACGAP1, SLC25A44, SLC30A1, TTPA

Column: NIHMS1554664-supplement-Sup_DataSet_5.xlsx-GO_ASD-Unnamed_288
Caption: top of the list by performing an incremental enrichment analysis (Methods, see Supplementary Data 4–**5**)  Supplementary Data 5 Gene ontologies of brain disorder risk genes based on cMAGMA
Genes (12): ALLC, CCDC42, CTNNB1, CYP11B1, GAS2L1, LEF1, MZB1, NPTN, SRD5A1, SULF1, TAF6L, ZPBP2

Column: NIHMS1554664-supplement-Sup_DataSet_5.xlsx-GO_ASD-Unnamed_289
Caption: top of the list by performing an incremental enrichment analysis (Methods, see Supplementary Data 4–**5**)  Supplementary Data 5 Gene ontologies of brain disorder risk genes based on cMAGMA
Genes (12): ATF5, BDH1, KLHL32, MEIOB, MYO10, NEDD1, NRG1, PRKN, RTF1, SLC26A5, TAL1, UPF2

Column: NIHMS1554664-supplement-Sup_DataSet_5.xlsx-GO_ASD-Unnamed_290
Caption: top of the list by performing an incremental enrichment analysis (Methods, see Supplementary Data 4–**5**)  Supplementary Data 5 Gene ontologies of brain disorder risk genes based on cMAGMA
Genes (12): ADAM10, COX7A1, CRHBP, H1-7, MMP14, NBAS, PEF1, PTK2, RAD51D, SYCP3, TRH, TSSK3

Column: NIHMS1554664-supplement-Sup_DataSet_5.xlsx-GO_ASD-Unnamed_291
Caption: top of the list by performing an incremental enrichment analysis (Methods, see Supplementary Data 4–**5**)  Supplementary Data 5 Gene ontologies of brain disorder risk genes based on cMAGMA
Genes (12): AGBL4, ATF3, BRCA2, CCNB2, CLIC4, FDXR, IFT172, NANOS3, PAM, PKIA, RBM46, TDRD5

Column: NIHMS1554664-supplement-Sup_DataSet_5.xlsx-GO_ASD-Unnamed_292
Caption: top of the list by performing an incremental enrichment analysis (Methods, see Supplementary Data 4–**5**)  Supplementary Data 5 Gene ontologies of brain disorder risk genes based on cMAGMA
Genes (12): BOLL, CAPN2, CCNYL1, FANCA, FMNL2, GLRA1, KIF18B, KIF20B, PDCD6IP, PRKCE, RB1, SLC25A45

Column: NIHMS1554664-supplement-Sup_DataSet_5.xlsx-GO_ASD-Unnamed_293
Caption: top of the list by performing an incremental enrichment analysis (Methods, see Supplementary Data 4–**5**)  Supplementary Data 5 Gene ontologies of brain disorder risk genes based on cMAGMA
Genes (12): AKAP13, BSPH1, FGF7, G3BP1, KATNA1, NEUROD1, PTGER4, PYGO2, RBP4, SLC25A34, WASF2, ZFP36L2

Column: NIHMS1554664-supplement-Sup_DataSet_5.xlsx-GO_ASD-Unnamed_294
Caption: top of the list by performing an incremental enrichment analysis (Methods, see Supplementary Data 4–**5**)  Supplementary Data 5 Gene ontologies of brain disorder risk genes based on cMAGMA
Genes (12): BBS4, CD1D, CPLX2, H3-3A, KIF24, LMOD2, OMA1, PAN3, PROK2, PTEN, TET1, ZP3

Column: NIHMS1554664-supplement-Sup_DataSet_5.xlsx-GO_ASD-Unnamed_295
Caption: top of the list by performing an incremental enrichment analysis (Methods, see Supplementary Data 4–**5**)  Supplementary Data 5 Gene ontologies of brain disorder risk genes based on cMAGMA
Genes (12): CIP2A, MAPT, MRPL55, PFKM, PGLYRP4, PKHD1, PSD2, RAB33B, SEPTIN12, SERPINA5, SHROOM3, TAGLN2

Column: NIHMS1554664-supplement-Sup_DataSet_5.xlsx-GO_ASD-Unnamed_296
Caption: top of the list by performing an incremental enrichment analysis (Methods, see Supplementary Data 4–**5**)  Supplementary Data 5 Gene ontologies of brain disorder risk genes based on cMAGMA
Genes (12): ADORA1, CATSPER4, CHP1, EIF5A2, F11R, KATNB1, LEF1, MAIP1, OXSR1, PELO, S1PR1, TTBK1

Column: NIHMS1554664-supplement-Sup_DataSet_5.xlsx-GO_ASD-Unnamed_297
Caption: top of the list by performing an incremental enrichment analysis (Methods, see Supplementary Data 4–**5**)  Supplementary Data 5 Gene ontologies of brain disorder risk genes based on cMAGMA
Genes (12): ARL4C, CARHSP1, COMMD1, DYNLT1, ICA1L, ITGB2, KIF2B, MRPS18C, SEC24B, SPTA1, SYCP2, SYNPO

Column: NIHMS1554664-supplement-Sup_DataSet_5.xlsx-GO_ASD-Unnamed_298
Caption: top of the list by performing an incremental enrichment analysis (Methods, see Supplementary Data 4–**5**)  Supplementary Data 5 Gene ontologies of brain disorder risk genes based on cMAGMA
Genes (12): ACMSD, ADAMTS13, CCL11, CLTC, COX18, GNRH1, HEYL, JAKMIP3, MAPK8IP3, SNX33, SPDYA, SRC

Column: NIHMS1554664-supplement-Sup_DataSet_5.xlsx-GO_ASD-Unnamed_299
Caption: top of the list by performing an incremental enrichment analysis (Methods, see Supplementary Data 4–**5**)  Supplementary Data 5 Gene ontologies of brain disorder risk genes based on cMAGMA
Genes (12): CD34, GAREM1, HNRNPU, JAML, MTHFD2L, PIWIL2, PRICKLE1, RPL39L, SAXO2, SLC51A, STAR, SYNPO2

Column: NIHMS1554664-supplement-Sup_DataSet_5.xlsx-GO_ASD-Unnamed_300
Caption: top of the list by performing an incremental enrichment analysis (Methods, see Supplementary Data 4–**5**)  Supplementary Data 5 Gene ontologies of brain disorder risk genes based on cMAGMA
Genes (12): ABCF3, ANAPC11, COL2A1, CORO1B, CRH, H2AZ1, LRRK2, PRKCA, SFMBT1, SLC9B2, TLR6, YTHDF2

Column: NIHMS1554664-supplement-Sup_DataSet_5.xlsx-GO_ASD-Unnamed_301
Caption: top of the list by performing an incremental enrichment analysis (Methods, see Supplementary Data 4–**5**)  Supplementary Data 5 Gene ontologies of brain disorder risk genes based on cMAGMA
Genes (12): ACVRL1, BLOC1S2, C9orf72, CFL1, ENPP3, HAND2, LEP, NDUFAF2, POC1A, RPL29, SYCP1, TXNL4A

Column: NIHMS1554664-supplement-Sup_DataSet_5.xlsx-GO_ASD-Unnamed_302
Caption: top of the list by performing an incremental enrichment analysis (Methods, see Supplementary Data 4–**5**)  Supplementary Data 5 Gene ontologies of brain disorder risk genes based on cMAGMA
Genes (12): ASTN2, BRCA2, CNIH2, HMGB2, ITGA2, KIF19, NDUFS4, NEIL2, NTNG1, PRDM15, SSH3, ZNF830

Column: NIHMS1554664-supplement-Sup_DataSet_5.xlsx-GO_ASD-Unnamed_303
Caption: top of the list by performing an incremental enrichment analysis (Methods, see Supplementary Data 4–**5**)  Supplementary Data 5 Gene ontologies of brain disorder risk genes based on cMAGMA
Genes (12): ADAD1, ARHGAP1, CACNA1B, CUL4A, GRPEL2, ITGB3BP, MTOR, MYO18A, PDSS2, RHOD, SLFN13, VCAM1

Column: NIHMS1554664-supplement-Sup_DataSet_5.xlsx-GO_ASD-Unnamed_304
Caption: top of the list by performing an incremental enrichment analysis (Methods, see Supplementary Data 4–**5**)  Supplementary Data 5 Gene ontologies of brain disorder risk genes based on cMAGMA
Genes (11): BNIP2, CADM3, KIF2C, LARP1, MCTP1, MYO6, PARD3, SOX17, SPINK1, UBE2J1, UQCRQ
